Paper: PMC6916696
Source: Rummagene, which extracts columns of genes from supplementary tables. Genes are given as human symbols even where the study used another organism, and not in the table's order.

Column: cmar-11-10509.nxml--Binding_Proteins
Caption: biomarkers, as well as therapeutic targets. The general attributes of circRNAs are summarized in **Table 1**  Current Research on circRNAs Associated with Gastric Cancer–PTEN/PI3K/AKTLATS1PTENAKT1/mTORMAP7/AKT3CREB1RUNX1/YBX1P27PTEN/P53NR4A2NEK2COL6A3YBX1NRASCACUL1/MMP-19FOXO3PIK3R1cyclin D1/CDK6/MMP-2/MMP-9NURF/SOX4YWHAZWNT2WNT1/β-cateninUSP5E-cadherin/CD44EMTSIX1
Genes (15): IFI27 SIX1 PIK3R1 NEK2 PTEN USP5 YBX1 LATS1 NRAS NR4A2 COL6A3 FOXO3 YWHAZ WNT2 CREB1
